Source: Rummagene, which extracts columns of genes from supplementary tables. Genes are given as human symbols even where the study used another organism, and not in the table's order.

Genes (8): CPS1 ESPNL F2R GAPDH GIPC2 PLCB4 TMEM150C ZBTB16
Column: DataSheet1.docx-1-Gene

Genes (18): BAALC BEND4 CD34 CDC42BPA CHRDL1 DNTT DPPA4 DSG2 EIF1AY GPR173 HMGA2 IL12RB2 LHX6 MYCT1 PLSCR4 PRXL2A S100A16 TRO
Column: DataSheet1.docx-2-Genes

Genes (13): COL19A1 COL4A5 CSMD1 GTSF1 HOXA11 LTK MAPK15 MS4A1 NKX2-3 PRSS21 TCL1A TRMT9B UGGT2
Column: DataSheet1.docx-3-Genes

Genes (13): ALDH2 CPS1 F2R F2RL2 GIPC2 HENMT1 HMGA2 MED12L PLCB4 PRXL2A SALL2 TMEM150C TSPAN13
Column: DataSheet1.docx-4-Genes

Genes (8): DEPDC7 ESPNL KLHL14 MYO5B TFR2 TMTC2 UST ZBTB16
Column: DataSheet1.docx-5-Genes

Genes (20): ACP6 ARHGEF16 CEACAM19 CLU CPNE8 EPS8L1 HOXA2 HOXA3 HOXA5 MYCT1 NPDC1 PCCA PHGDH PRR7 PVR SEL1L3 SHROOM4 SYTL4 TM4SF1 TMEM163
Column: DataSheet1.docx-6-Genes

Genes (20): CCT5 EIF4EBP2 FKBP5 GALNT2 ICMT LDHA PHGDH PPP1R7 PPP2R5D PRKDC PSMB3 PTPRA RNF187 RPA1 RPN1 RTN3 SAP30 STRADB TMED2 UBE2L3
Column: DataSheet1.docx-7-Genes

Genes (20): ADGRG1 ARHGEF16 CCDC106 CEACAM19 CLU CNN3 DSC2 GNAZ KAZALD1 P3H3 PPFIA3 PRR7 PVR RUSC2 SCN9A SHROOM4 STXBP1 TMEM231 TTLL7 WNT11
Column: DataSheet1.docx-8-Genes

Paper: PMC13739514
